Source: Rummagene, which extracts columns of genes from supplementary tables. Genes are given as human symbols even where the study used another organism, and not in the table's order.

Genes (9): BRAF, CDC42, CSF1R, GAPDH, IGF1R, IKBKB, MAP2K1, PDGFRA, THBS1
Column: main.nxml-Table_2-Gene_name; mmc1.docx-0-Table_S1_Primer_amplification_efficiencies

Paper: PMC12874111
